Paper: PMC10939371
Gene lists read by software from the paper's tables and supplementary files (Rummagene). Names were converted to human gene symbols, whatever the organism studied; row order is not kept.

Column: bbae038.nxml-Table_3-AdaSMCCA
Genes (6): BDNF, CCL5, CXCL5, EGF, KITLG, SERPINE1

Column: bbae038.nxml-Table_3-RelPMDCCA
Genes (7): BDNF, CCL23, CCL5, CXCL5, KITLG, SERPINE1, VEGFA

Column: bbae038.nxml-Table_3-MT-GPIC
Genes (8): ACE, CD40LG, CD5L, CRP, CXCL9, IL18, MMP2, TIMP1
